Paper: PMC9332209
Gene lists read by software from the paper's tables and supplementary files (Rummagene). Names were converted to human gene symbols, whatever the organism studied; row order is not kept.

Column: genes-13-01306.nxml--Variant
Caption: genes were found in AD patients. Distribution of PD-related gene variants is detailed in **Table 1**  Distribution of PD-related gene variants in ALS, AD patients, and healthy controlsLRRK2ATP13A2DNAJC6FBXO7PINK1PARK7GCH1PARK2SYNJ1CHCHD2PLA2G6GBA
Genes (9): ATP13A2, DNAJC6, FBXO7, GCH1, PARK7, PINK1, PLA2G6, PRKN, SYNJ1
